Paper: PMC8790372
Gene lists read by software from the paper's tables and supplementary files (Rummagene). Names were converted to human gene symbols, whatever the organism studied; row order is not kept.

Column: rsob.210305.pdf-45-selected_targets_for_assay_validation_MYC
Genes (55): ABCE1, BCCIP, DDX19B, DDX56, EIF4A3, ESF1, EXOSC9, HEATR1, KIF11, MDN1, METTL15, MPHOSPH10, NOL11, NOL8, NOLC1, NOP56, NOP58, NSA2, NUDT16, NUMA1, POLR2E, RIOX2, RPL17, RPL18, RPL23A, RPL24, RPL26, RPL3, RPL35A, RPL7, RPL8, RPLP2, RPP30, RPS10, RPS11, RPS13, RPS14, RPS15A, RPS16, RPS21, RPS24, RPS28, RPS5, RPS6, RPS7, RPS9, RPUSD2, RRN3, RRS1, SUV39H1, TRMT112, UTP20, UTP4, WBP11, XRCC5
